Paper: PMC8572049
Gene lists read by software from the paper's tables and supplementary files (Rummagene). Names were converted to human gene symbols, whatever the organism studied; row order is not kept.

Column: ijgm-14-7579.nxml--Unnamed_6
Caption: control samples. In addition, the top 10 DELs, DEMs, and DEGs are exhibited in **Table 2**  Top 10 Upregulated and Downregulated Differentially Expressed lncRNAs, miRNAs and mRNAsmRNASPANXN5ATXN3LKRT24NPIPA7SLCO1B3-SLO1B7RFLNATMPRSS11EKERAFOXA1DNAJC12SFT2D3URGCP-MRPS24MUSTN1SHISA3TMEM72PRTN3C7orf33H1-1ASB12MYOD1
Genes (19): ASB12, ATXN3L, C7orf33, DNAJC12, FOXA1, H1-1, KERA, KRT24, MUSTN1, MYOD1, NPIPA7, PRTN3, RFLNA, SFT2D3, SHISA3, SPANXN5, TMEM72, TMPRSS11E, URGCP-MRPS24
